Paper: PMC7538791
Gene lists read by software from the paper's tables and supplementary files (Rummagene). Names were converted to human gene symbols, whatever the organism studied; row order is not kept.

Column: fmolb-07-569842.nxml--Gene_A
Caption: occurred for k = 12 (Figure 2). We thus identified these 12 gene pairs (**Table 2**)  Twelve gene-pair signature and 17 genes used for early diagnosis of PCTEX11HDAC11KCNH6AP1M1FOXRED2AIPMYOM2VIPR2EXOSC5MAP1LC3BKIRREL2TP53RK
Genes (5): CDH3 LAMC2 CST6 PITX1 S100P

Column: fmolb-07-569842.nxml--Gene_B
Genes (12): VIPR2 KIRREL2 KCNH6 FOXRED2 AIP TP53RK MAP1LC3B EXOSC5 MYOM2 HDAC11 TEX11 AP1M1
